Gene lists read by software from the paper's tables and supplementary files (Rummagene). Names were converted to human gene symbols, whatever the organism studied; row order is not kept.

Genes (601): GPR153, VASN, ARHGEF28, NGFR, BORA, TTYH2, SLC49A3, GABRE, SEMA5B, CYP19A1, PKIG, HR, CLCNKB, P2RX1, MMP24, NLRC5, PGR, TACR2, BCL11B, COL5A3, SACK1D, DIRAS2, KIF4A, PXYLP1, NKAIN1, MMP23B, NALF1, CALCRL, SGCG, FOXO6, CAVIN2, IGF2, CDC20, STX1B, RUMY1, CCNB2, SMOC1, ECM1, RAPSN, TUBB1, SLC7A7, TUBB2A, JAK2, CD36, CFAP299, LOC400499, C1orf105, AMMECR1, POU5F1B, CHGA, MXD3, DLGAP5, DOK6, KRT5, CPZ, TNNT1, RASSF9, FKBP1B, KCNS2, ACTN3, PCSK1N, RUMY3, TTK, BEX5, RPGRIP1, NDC80, CDKN2C, KCNF1, CFAP61, LKAAEAR1, SPTBN2, MYO7A, CAVIN4, LRRC75A, NANOS1, LIX1, MARCKS, AKAP3, APOL4, SGO2, LRRC69, KRT19, PIK3IP1, AR, NMU, SMIM5, ZNF804A, MIXL1, STARD8, PIF1, GBP1, MYOZ3, GTSE1, FOSB, TOP2A, ERFE, FSTL5, ANGPTL2, THBS1, TSPAN32, EPB41L2, SERPINA5, RIMS4, GPR22, TPPP3, TIPE1, GP1BB, TCAP, AQP1, CRTAC1, SCUBE2, NLGN1, CCBE1, GABRA2, TMEFF1, CDCA3, ATP1A2, OAF, CCNA1, ADA2, DNAAF3, SYNDIG1, TMSB15C, ARPP21, TDRD5, ARAP3, PLAC1, QPCT, ADAMTS8, ST8SIA2, AMHR2, PIMREG, KIAA1549L, ELAPOR1, ELMOD1, PTPN3, FILIP1L, SYTL2, GAP43, GLP1R, NUF2, CEND1, KIF5A, IRX6, KIF20A, GAREM2, LTBP4, EBF4, KCTD19, CHST6, ALDOC, FCHSD1, IL31RA, KCNG1, CFAP53, CDH13, SAPCD2, GRIN3A, TNFRSF13C, KY, PCP4L1, PEAR1, ITGAX, FSTL3, SEMA3D, CST6, OLFML2B, CPNE7, TMEM108, ANKRD63, TLL1, ZNF423, LRRC14B, CREG2, SQOR, C4A, GPBAR1, PRKCB, KRT18, DCN, HHATL, RUMY4, EDARADD, SOCS2, PVALB, ADGRL4, ARL9, THBD, SGSM1, NMRK2, ADAMTS12, PDE3B, HOPX, ACBD7, SLC16A9, SLC6A2, NECAB2, EFS, TEX29, STMN3, SLC24A3, CCDC63, PDGFRA, RASL12, ATOH8, NEURL1B, FAM171A2, RACGAP1, CYP2J2, PACSIN1, IL15RA, RAB33A, PCDHB5, CENPF, CCNA2, MSS51, BEAN1, SFN, PDE4B, RELL1, FAM181B, MYH7, COL9A1, PLPP7, EGLN3, LOXL2, ZNF850, MMP11, ADGRG2, ROBO2, CCDC85A, PODN, SPRY4, UBE2C, GAL, GPM6B, CRACDL, CNTN1, LEP, CHD9NB, TSPAN13, PLXNC1, CGN, CNTFR, ZNF600, MYH6, CIROZ, NTN3, ATP8B3, MGLL, SYT5, ARC, FBLN1, SULT1E1, APOLD1, VIPR2, CSPG5, KCNC4, SV2A, MYLK, CDH3, TCEAL7, SHISA3, NDE1, MYOM3, TMEM40, VAV3, ADAM12, PAPPA, VWA7, ACTA1, POSTN, CDCA8, SLC12A7, CISH, FSD1, SEZ6L2, TSPEAR, CNN1, HMOX1, RASL10A, PNP, RGS13, ERBB3, CDCA2, NEK11, C1QL1, PDYN, AKAP12, USH1C, F7, CCDC89, PRRX1, ELK3, NTRK2, NRXN3, ITGA1, IL32, PLCXD2, SKAP2, RTL9, GJC2, APCDD1L, PAK3, CCDC7, CRLF1, KPNA2, YPEL1, UTS2R, ARVCF, C4B, DAND5, UBASH3B, GABRB2, GBP3, ARHGAP11A, ANO4, S100A3, CCDC80, ENPEP, PROM1, HSPB6, ANGPT1, LAMB3, C14orf180, NLGN3, TLL2, B3GALT2, TNNI3, PPP2R2C, SNCG, CCN2, STAC3, CA7, IGSF1, CGB7, NPW, CNRIP1, DOCK11, SRPK3, CEP55, SLA, DUSP26, RADIL, CACNA1A, MYBPC2, AFAP1L2, TDRD10, OLR1, PRSS23, PARPBP, NOSTRIN, SLC16A14, UBE2QL1, SLC6A9, ABCC6, CCDC3, SHC2, PLK1, KIF14, ADAMTSL5, SEC11C, PHOSPHO1, ASPM, KCNJ4, PALD1, SALL4, TMEM145, FHL1, CA13, ALDH3B1, TRPV4, TCF15, CDC25B, SFRP1, CENPA, CDKN2D, KIT, AKR1C3, MAFF, CASQ2, IGFBP7, FAM81A, KIF20B, HOOK2, TEX9, LSMEM2, NAV3, ATP2A3, LRRTM1, TESMIN, AQP3, CYGB, ASPN, IGFBP5, CCNB1, GPR50, MYADML2, P2RX7, FOXM1, IGSF9, H1-2, CARNS1, PHYHIP, CDNF, CNIH2, FAM124A, TRIM14, UPK1B, SLC5A12, BTBD19, SLITRK4, TMEM139, CDC25C, ARHGAP18, DHRS9, TMSB15A, GALNT14, PRR16, KCNE5, IGFBP3, CDH24, GPER1, OTOGL, SLC38A8, DNAJC22, CYS1, SCN3B, DAPK2, ITGA10, RUMY2, XRCC4, CRIP3, MYL2, FRMPD4, COXFA4L2, IFITM1, CNTNAP3, LEFTY2, JAG1, HRH1, KRT8, PRR18, ACTA2, PLCE1, CDK18, TUB, GJA5, EDIL3, PTN, SERPINB7, PSRC1, BIRC5, HS3ST1, ETV4, TROAP, STAC, SCN7A, ANKRD34C, RGS6, ITGA2, MYBPHL, CPA1, CBFA2T3, DRAXIN, TNMD, CCDC150, PLCG2, PSMB9, COL11A2, RNF125, STAC2, SEL1L3, SLC15A2, CSMD2, CD248, TAFA4, ACSS1, CNTN3, EYA2, TBX10, PLEKHG4, NEK2, MPP3, PIK3AP1, GPRIN1, PDE1C, MFAP4, GPR176, SLIT2, IKBKE, ACTBL2, DES, PTTG1, DLK1, CDK1, COL21A1, NHERF1, NRAP, CALB2, HOXC6, ARSJ, MYO7B, ALDH1A2, SLC6A4, SPNS3, GAS2L3, KIF2C, NALCN, SNAI1, VASH2, KCNV1, RFX2, CDKN3, COLEC12, HRK, STMND1, EYA4, AZGP1, YBX2, MCAM, BCL6, IL20RA, SUSD2, PHF19, PSAPL1, NIBAN1, S100A10, DRAM1, XKR4, PRR11, FGF5, BEST1, SCN9A, CIT, EFCAB13, HSPA6, TMSB15B, CALN1, FBXL16, CENPE, KLHL1, TNC, CMTM5, ASB11, ABRA, TCIRG1, FZD1, NMB, SPRR2G, TNFRSF9, MFAP2, ODAD3, SPON1, GABRA4, XIRP2, NFASC, NQO1, SLC28A3, TNNT3, TPX2, SV2B, SGCD, ATP1B4, GNG12, ARHGDIB, FGF1, MN1, DRP2, OSMR, TMEM179, BMPER, CTF1, CHRNE, NXPH4, PRSS12, HRH2, EPHA6, TIMP4, TUBB3, PHLDB2, TMEM255B, IQGAP3, COL9A3, ACE2, PRSS8, CMTM1, FAM78B, MYOF, CALY, CA3, ENTREP2, FOXS1, C11orf21, SERTM2, VAT1L, GPR150, ZFP36L2, H3C8, GSG1, PLAU
Column: 41598_2022_17498_MOESM2_ESM.xlsx-Cardiomyocyte_monoculture_genes-ENSEMBL
Caption: and 342 negative log2FC genes (see the full lists of genes in Supplementary Table **S1**)  Supplementary Information 2

Genes (600): KCNG1, AMHR2, SRPK3, CNIH2, KY, LOXL2, ZNF600, CCDC63, VIPR2, KRT5, C11orf21, IGF2, KRT8, HOXC6, SLC49A3, KIAA1549L, DAND5, KIF20B, NPW, CSPG5, C4B, CDKN2D, UTS2R, PRR16, ASPM, NQO1, ITGAX, NLGN3, ZNF804A, PHF19, BIRC5, CSMD2, SACK1D, CCDC89, CFAP61, TMEM108, LRRC69, CENPE, NXPH4, STMN3, TNC, HSPB6, PTPN3, ATP1B4, SLC6A2, ITGA1, MYBPC2, STAC, TUB, LOC400499, SHC2, CDK1, ATP1A2, TMSB15A, GAS2L3, SNCG, SLC6A4, FHL1, AKAP3, ANO4, MFAP4, NECAB2, HOPX, CDNF, DLK1, PIK3IP1, PAK3, PROM1, GP1BB, FSTL5, CHRNE, SV2A, SERPINB7, COL9A3, OAF, NTRK2, ERBB3, MIXL1, TRIM14, CYGB, TMEM179, SPRY4, NMU, ADAMTSL5, LOC110384692, RUMY3, POSTN, SPON1, CBFA2T3, TMEM139, ST8SIA2, CA3, PDGFRA, CNTNAP3, CMTM5, H1-2, SCN7A, CASQ2, TAFA4, AZGP1, KCNF1, MAFF, PCP4L1, ATP2A3, XRCC4, SLC12A7, SERPINA5, VWA7, KCNC4, ARC, CRTAC1, GRIN3A, CDK18, TRPV4, CYP2J2, HR, BCL11B, GNG12, LEFTY2, TTYH2, TPPP3, H3C8, PLXNC1, PCSK1N, THBD, ASPN, RGS13, TMEM40, ADGRG2, FOXO6, TNNI3, CFAP53, OLFML2B, COL11A2, DNAAF3, ABRA, KIF2C, CCDC3, RNF125, DRAM1, MPP3, APOL4, ARSJ, TROAP, TIMP4, KIT, PACSIN1, LIX1, ADA2, SLC16A9, TEX29, APCDD1L, VAT1L, NRXN3, FAM181B, RADIL, QPCT, TLL2, ALDH1A2, TIPE1, PRR18, MYOZ3, P2RX1, GPER1, CALN1, GBP3, ERFE, SLC16A14, PAPPA, GAL, ANGPT1, ASB11, NLRC5, B3GALT2, IL32, PRSS12, COXFA4L2, PVALB, NRAP, FGF5, AQP1, GABRE, ADGRL4, MYLK, ALDH3B1, SLITRK4, THBS1, LEP, ARHGDIB, CDC25B, BTBD19, ARAP3, SCN9A, PODN, MMP24, FBXL16, CDCA8, TLL1, CISH, HS3ST1, UBE2QL1, TESMIN, STMND1, FSTL3, TCF15, EYA2, KLHL1, PLCG2, CIT, SPTBN2, DIRAS2, FAM124A, UPK1B, PEAR1, LRRC14B, NGFR, IFITM1, SGO2, CCNA2, IKBKE, GSG1, NDE1, ARHGAP18, ARL9, IL15RA, PLPP7, DRAXIN, USH1C, KCNS2, GPR150, HOOK2, CCN2, SEZ6L2, GPR50, TUBB2A, CD248, OLR1, SLC6A9, EFS, TNMD, AKR1C3, FAM171A2, CCNA1, BMPER, BCL6, CNTFR, EDARADD, LRRTM1, IGFBP3, ADAM12, P2RX7, KRT19, CALB2, CNRIP1, RASL12, NAV3, FKBP1B, MMP23B, DOK6, TDRD10, TNNT1, XKR4, TUBB1, PRR11, TSPEAR, ARPP21, ACE2, KIF20A, NLGN1, HRH1, PNP, CDKN3, PLCXD2, TMEM255B, NMRK2, IGSF1, CFAP299, SEMA3D, BEST1, NKAIN1, FSD1, RELL1, CCDC85A, MCAM, ATOH8, FOXS1, ELAPOR1, HSPA6, PXYLP1, SOCS2, NHERF1, XIRP2, MYH6, SGCG, CGB7, MYBPHL, EPB41L2, ELK3, DAPK2, SULT1E1, VASH2, GAREM2, TNNT3, FAM78B, RUMY4, PSMB9, IL31RA, DRP2, RASSF9, PLCE1, POU5F1B, CCNB2, GABRA4, KIF14, PDE1C, FOXM1, LAMB3, RAB33A, NMB, RUMY2, ACSS1, FRMPD4, GABRB2, SFN, ODAD3, PRSS8, COLEC12, TMSB15B, CDH3, MYH7, ZNF423, CMTM1, ACTBL2, KCTD19, PTN, CRACDL, S100A10, SUSD2, ANKRD34C, ANKRD63, CEND1, ROBO2, VASN, CCDC80, MYOF, CNTN1, YBX2, SLC38A8, CDKN2C, NDC80, C14orf180, VAV3, TUBB3, IGSF9, CDH13, SLA, GJC2, TTK, TMEFF1, OSMR, SHISA3, RACGAP1, JAK2, TOP2A, TMEM145, C4A, BORA, SPNS3, PARPBP, CNN1, DHRS9, EYA4, CACNA1A, TNFRSF13C, C1orf105, RFX2, HHATL, MYO7A, CCDC150, UBASH3B, STX1B, KIF5A, SKAP2, PLAU, NOSTRIN, LRRC75A, EFCAB13, CYP19A1, CA7, SNAI1, CDCA2, ANGPTL2, AR, NEURL1B, BEX5, SLC24A3, IGFBP7, PALD1, SGSM1, ETV4, SMIM5, AFAP1L2, SFRP1, CGN, CST6, UBE2C, CD36, SALL4, TDRD5, ACTN3, ITGA2, CENPF, RGS6, GBP1, CRIP3, SMOC1, SLC15A2, ELMOD1, S100A3, CDH24, TCAP, CIROZ, CDC25C, YPEL1, HMOX1, RUMY1, APOLD1, SGCD, ACBD7, CRLF1, TCEAL7, AKAP12, KCNE5, GPRIN1, RTL9, FBLN1, GPR153, MYL2, SYNDIG1, MYO7B, NIBAN1, SLC7A7, OTOGL, CCNB1, DLGAP5, CHST6, PHOSPHO1, SCUBE2, LSMEM2, MYOM3, NANOS1, COL21A1, STAC2, CPA1, TCIRG1, LTBP4, SLIT2, RASL10A, CTF1, IQGAP3, CPNE7, CDC20, ENTREP2, AQP3, CCDC7, DES, EPHA6, TEX9, CPZ, PRKCB, TSPAN13, ENPEP, ECM1, EGLN3, PPP2R2C, ACTA1, CAVIN2, CENPA, DCN, NALCN, CEP55, LKAAEAR1, CREG2, MSS51, CARNS1, PKIG, FCHSD1, ADAMTS12, SEC11C, TNFRSF9, NFASC, GPM6B, KCNJ4, PDYN, PDE4B, PLAC1, EDIL3, GAP43, GPR176, TSPAN32, SYT5, ZNF850, MARCKS, ADAMTS8, JAG1, CAVIN4, GJA5, SV2B, PLK1, MXD3, FZD1, PSAPL1, KPNA2, BEAN1, STARD8, MGLL, GTSE1, NTN3, NEK11, CHGA, COL5A3, MMP11, MFAP2, PRRX1, KRT18, PHYHIP, PIF1, RAPSN, PRSS23, NUF2, PSRC1, CNTN3, F7, CYS1, CLCNKB, SAPCD2, ARHGAP11A, DOCK11, CALCRL, PCDHB5, GALNT14, ACTA2, SQOR, ARVCF, MN1, KIF4A, C1QL1, GPR22, NALF1, NEK2, KCNV1, EBF4, TACR2, TBX10, SCN3B, ATP8B3, HRK, SPRR2G, DNAJC22, GPBAR1, CCBE1, PIK3AP1, FGF1, TPX2, ALDOC, SEMA5B, GABRA2, IRX6, FOSB, SERTM2, DUSP26, PDE3B, FAM81A, RIMS4, IGFBP5, IL20RA, ITGA10, SLC5A12, CALY, PHLDB2, SYTL2, RPGRIP1, ZFP36L2, COL9A1, SEL1L3, SLC28A3, MYADML2, HRH2, CDCA3, PGR, STAC3, GLP1R, PLEKHG4, AMMECR1, FILIP1L, PTTG1, PIMREG, ARHGEF28, CA13, ABCC6
Column: 41598_2022_17498_MOESM2_ESM.xlsx-Cardiomyocyte_monoculture_genes-SYMBOL
Caption: and 342 negative log2FC genes (see the full lists of genes in Supplementary Table **S1**)  Supplementary Information 2

Genes (574): KRT18, E2F7, C4B, CDKN2A, CHST6, VWA7, CST6, LTK, ANKRD1, RASD2, LBP, TAC4, PKIB, ELAVL2, GABRD, TMSB15C, GDPD2, KCNG1, IL31RA, DMPK, PIK3AP1, THBD, CPNE7, COL2A1, VWC2, SGCA, ELN, ACTG2, ADAMTS8, PDE1A, TNNI3, PRSS35, NALF2, ACER2, PDGFRL, ADCYAP1R1, ADAMTS14, PRG4, KLHL1, TCIM, PTGER4, PRSS2, GLRB, CACNG4, INHBE, SAMD11, TMEM229B, EPHA2, ACAN, VWDE, SEMA3G, ISM1, C10orf143, COX7A1, MGAT4C, NSG1, MYL2, CD74, ERBB3, ACRBP, INSYN1, CARMIL2, C1GALT1C1L, PEBP4, CPZ, EPB41L4A, PCDH17, SYT5, AARD, LGR4, IMPA2, CDK18, FOXF1, KIAA1755, PITPNM3, KRTCAP2, CRYAB, TIE1, C11orf21, SLC38A8, ENC1, FCN3, CPE, DPY19L2, RGCC, CRTAC1, NGEF, COL8A2, H2BC6, ELOVL7, UNC13D, SALL1, TCF7, PDYN, SYNPO2L, SH3GL2, CD83, CYB5A, PLXNC1, DNAH2, FCMR, PDE2A, HCN4, KANK3, CCN2, FOSB, NOTCH4, F2RL3, KRT8, USP28, GDF10, SERPIND1, RUNDC3B, CD24, CLDN1, CILP2, RASA4B, SHISA2, CD70, TSPAN33, GDNF, PPM1E, AGBL2, ST6GAL2, KLHDC8A, TINCR, EPSTI1, CTSK, ARC, MARS2, GAL, NRTN, CPXM1, GJA4, AQP9, CYYR1, PTGDR, PLEKHG1, SLN, CHGB, FLRT3, SLC6A9, SPX, PLS1, EGR2, MYH7, LYVE1, PLA2G5, TAFA4, C3orf80, SPOCK2, TSPAN13, ATRNL1, ERC2, TMCC3, ABCA12, ANKRD7, TMEM158, PSG5, C21orf91, SACK1B, ASB9, TFRC, CCDC190, SEMA3B, ISLR2, ILDR2, TCAP, STK26, RAB38, ABRA, LMOD3, LAMC3, HES1, XIRP2, TSPAN32, LRATD2, AEN, ENPP5, RIPK4, DNER, PDE1C, S100P, SCN9A, PHEX, SYT9, GAP43, KHK, ABCC9, COL9A2, ITPRIP, CFAP77, NLRP2, FGF14, SLC30A2, SYNPR, GATA2, SPHK1, GRIP2, TDRD9, DAAM1, GUCY1A1, C8orf34, LAD1, HRK, SALL4, CADM1, PPM1D, NTRK3, CADPS, BMP2, RNF157, GDF15, PLEKHA7, MYH15, COQ10A, PCDH12, MT1G, GATM, CGN, NRXN3, B3GNT7, CLDN5, CEBPG, GYPE, CH25H, STARD5, TNNI2, SV2C, KITLG, KCNN1, STAC2, CRISPLD1, SIPA1L2, KCNF1, ZNF575, FGFR3, HSPA6, SDC3, CA3, UNC5CL, PRRT4, CCL2, SCN3B, IGFBP5, IL11, GRIN2C, CLDN11, DPYSL3, CASQ2, COL19A1, ATOH8, DUSP4, MARCHF11, HEYL, ADAM28, GABRB2, HEY2, ATF5, PLEKHG4, TENT5C, C2orf66, CNTN5, TNFRSF9, KCNQ1, MYADML2, NRK, CACNA1S, LRRC14B, CNTFR, EGR3, CACHD1, PGF, SRPK3, RANBP3L, ESRRB, QPCT, ARHGEF2, C5AR2, LYPD1, IL17RE, DOCK3, BICDL1, DNAAF3, INA, RXRG, PLVAP, DGKI, MELTF, DTX1, DAB1, MMP9, KANK4, TRIM36, SLC44A5, AADAC, DLL4, SLA, MICAL3, KBTBD3, RPL22L1, SNAP25, TMEM233, MARCHF2, PLCXD2, MESP1, DACT1, OSBP2, PTPRE, P2RX1, KDM7A, HOGA1, LEFTY2, ATP1B4, ERCC4, IL20RA, SERPINA1, ZCCHC12, DYRK3, SLC3A2, KRT15, AQP10, CYP2J2, DDIT3, SCUBE3, MMP10, UPK1B, RSPO3, WT1, NOXA1, ZFP92, ADAMTSL2, CCL13, SLC5A1, RAB3IP, PTPRN, MSR1, LIF, HSPB6, GRHL3, ABCG1, PLEKHG4B, SLCO2A1, IGF2, SCN1B, EDA, EFNA5, TRIB3, TMEM71, SRGN, VSTM2L, ANXA8L1, CXCR4, PMAIP1, GADD45G, TACSTD2, RBM20, MGARP, CNTN1, RGS4, ENTREP1, BCO2, HRH2, RAB36, C14orf180, C22orf23, ACOT4, INMT, CXCL14, GCH1, GJD2, EPHA8, SCN7A, EFR3B, NRAP, PAEP, MECOM, NSUN7, DES, ZCWPW2, LIPG, ANGPTL7, TMEM217, CDSN, CHI3L1, ERVMER34-1, PARD3B, PDCD1LG2, PI16, TRIM9, HS3ST1, RAB26, BACH2, CACNA1G, ATP8A2, CXXC4, CACNG7, ESRP1, OXTR, TREH, SNAI1, LRRN4CL, PRR15, KCNA5, CPED1, DAND5, B3GALT2, GAS6, NCR3LG1, CEACAM1, COLEC12, RGPD5, ASNS, RELB, ENPP3, MCTP2, SFRP4, GJA5, STARD8, TP53TG5, NRXN2, PCSK1, COPZ2, DLX3, PTPN22, ERBB4, SMIM5, LSMEM2, RXFP1, DLL1, CCL21, GPR50, GPR160, WNT10B, SYTL1, CLDN14, SPRR2G, ASPN, KCNMB1, SEPTIN4, HAS1, FRMD3, DHRS7C, MMP23B, CALN1, DBP, HAUS7, PMEL, CCDC81, ARAP2, DERL3, CHST1, ANXA8, TRIM72, SYTL5, AKR1C3, DGKK, AQP7, CRACDL, HEY1, C14orf39, DDX21, RNF152, FLT1, HSD11B1, ADRB1, HMCN2, ZDHHC23, PAX1, DPYSL5, SEMA3F, HHATL, CDON, G0S2, STAT5A, DACH1, NIPAL4, PRND, NXPH2, SLC22A23, HECW2, GAD1, PHOX2A, ACTBL2, NMRK2, SOX4, IL33, DGCR6, ELFN2, C3orf52, COL8A1, SFRP1, SQOR, ITK, ERN1, SP6, NRGN, OGDHL, HRC, AIRE, ACTN3, ENPP1, PI15, GPRIN3, TTYH2, ANKRD35, IGSF9, HS6ST3, SLC7A5, CAMK2B, CCDC63, PNCK, BCHE, DLX2, MANEAL, SPINT1, TGFBR3L, RASA4, PIGZ, WFDC3, LCP2, GADD45A, LCTL, IL21R, DKK2, TGFB3, IFNLR1, DMTN, CKM, CDH3, SH3GL3, ACTA1, HTR6, COL9A1, GLT8D2, MTTP, SMOX, CRIP3, FER1L6, ADAMTS4, SLC35D3, ECEL1, CACNA2D3, RAB37, RARRES1, VIPR2, INPP5D, TNFRSF4, TLR6, PSTPIP2, ABI3BP, S1PR4, MARCHF10, MYO16, PMEPA1, ZNF835, ADAM21, KIF21B, FSD2, C4A, ADAMTSL3, CALB2, MYL1, PADI2, PTGES, C1QTNF2, ALOXE3, SOX9, CASQ1, RPS6KA1, UCP2, HECW1, ATP2B2, ZNF165
Column: 41598_2022_17498_MOESM2_ESM.xlsx-Heart_model_DE-genes-ENSEMBL
Caption: and 342 negative log2FC genes (see the full lists of genes in Supplementary Table **S1**)  Supplementary Information 2

Genes (574): DLL4, HAUS7, PKIB, PDE2A, ARC, CDSN, MT1G, MGARP, LIF, QPCT, TNNI2, GPR50, ADCYAP1R1, TMEM158, CRIP3, SOX4, PAEP, CD74, DLL1, ABI3BP, TSPAN13, BCO2, IFNLR1, TFRC, VIPR2, HSD11B1, PNCK, CEACAM1, LAMC3, PLEKHG4B, MARCHF11, E2F7, EPSTI1, C1QTNF2, AQP9, EFNA5, GYPE, PLS1, TLR6, GATM, ADAM21, CKM, TGFBR3L, TRIM36, CPED1, SHISA2, TENT5C, MMP23B, DAND5, CPXM1, DGKK, PLVAP, RASA4, ISLR2, B3GNT7, CHST1, DNER, GPRIN3, ATF5, PLCXD2, HEY1, XIRP2, CHGB, MYADML2, NIPAL4, COPZ2, ERBB4, ISM1, BMP2, C5AR2, STK26, CASQ1, RSPO3, CLDN1, RGS4, DUSP4, UNC5CL, SRGN, THBD, TMSB15B, CD24, SFRP4, PDE1A, TGFB3, RPS6KA1, COX7A1, SLC35D3, CASQ2, CLDN14, SYNPR, CCDC81, IL33, ACTBL2, GABRD, C3orf52, SLN, ENPP1, PDE1C, RELB, COLEC12, CAMK2B, SYT9, WFDC3, RXRG, SNAP25, CADM1, SV2C, KRTCAP2, DTX1, PPM1D, ZFP92, TNFRSF4, TMEM229B, TNFRSF9, SLC6A9, CST6, GRHL3, AQP10, TSPAN32, BICDL1, FOSB, RAB26, ENPP5, WNT10B, GJA5, NGEF, SNAI1, C10orf143, RASD2, SMIM5, NALF2, MYH7, GADD45G, FLT1, CACNG7, CACNG4, MYL1, TAC4, CRACDL, GDPD2, C11orf21, CACNA2D3, C2orf66, ERC2, PMEL, GCH1, ANKRD35, TCF7, IL31RA, ERCC4, INA, ATP8A2, GATA2, BCHE, KBTBD3, PITPNM3, OXTR, PLEKHA7, DAB1, HEY2, CLDN11, HSPA6, GLT8D2, LRATD2, FER1L6, PI16, COL8A2, CCDC63, COQ10A, EFR3B, FGF14, TSPAN33, KIAA1755, NOTCH4, KDM7A, PRG4, DKK2, ITPRIP, S1PR4, PPM1E, COL2A1, AQP7, DES, TMEM233, CHI3L1, SLC7A5, UCP2, RNF152, EPB41L4A, ASNS, AADAC, EGR3, GRIN2C, ATRNL1, INSYN1, CYP2J2, IL21R, LCP2, UNC13D, TIE1, NOXA1, LRRN4CL, SOX9, ADAMTSL3, ANKRD1, TMEM71, F2RL3, CPE, CNTN1, PRSS35, C8orf34, SCN1B, VWC2, HHATL, CXXC4, CTSK, ENTREP1, NCR3LG1, PTGER4, MCTP2, STARD5, TMCC3, SFRP1, C22orf23, DLX2, CNTFR, WT1, OGDHL, ESRRB, KCNN1, C21orf91, FRMD3, VSTM2L, MICAL3, CCDC190, TNNI3, ZCWPW2, UPK1B, GDF15, DACT1, AEN, EPHA8, GADD45A, CALB2, KRT18, TAFA4, KCNA5, DOCK3, ARAP2, ANGPTL7, KCNQ1, CH25H, LAD1, CGN, C14orf39, ADAMTS8, CRYAB, RIPK4, CCL13, FCN3, SERPIND1, ZDHHC23, ADAM28, HRH2, DDX21, ANXA8L1, COL19A1, ATP1B4, ELN, SERPINA1, MSR1, ARHGEF2, CRTAC1, SLC44A5, KLHDC8A, C4B, INMT, MYO16, NRXN3, EDA, KLHL1, VWDE, SCN9A, DPY19L2, AKR1C3, GAS6, FLRT3, STAT5A, HOGA1, PADI2, PI15, SLC38A8, SYNPO2L, SEMA3B, G0S2, ERBB3, DDIT3, C1GALT1C1L, HES1, KRT8, IL17RE, MTTP, NRTN, ITK, MECOM, PDCD1LG2, P2RX1, KRT15, CALN1, ACAN, CHST6, SIPA1L2, ZNF165, ENC1, SCUBE3, TREH, STAC2, SYTL5, ACRBP, PCDH17, KHK, TDRD9, SH3GL3, ZNF835, KITLG, RGCC, SP6, ELOVL7, ACTG2, ADAMTS4, ERVMER34-1, TCIM, HS6ST3, RARRES1, SALL4, LTK, DGCR6, SLCO2A1, PLEKHG1, PEBP4, CA3, ACOT4, KCNMB1, PHOX2A, GPR160, SPHK1, LGR4, CLDN5, HRK, C4A, SACK1B, ANXA8, LBP, NSUN7, TMEM217, NLRP2, SGCA, VWA7, PSTPIP2, USP28, MANEAL, C3orf80, PGF, ADRB1, PMEPA1, ABCA12, INPP5D, CPZ, KCNG1, SQOR, ZCCHC12, MELTF, GAD1, ST6GAL2, IGF2, SRPK3, RUNDC3B, TINCR, LMOD3, AARD, ADAMTSL2, FGFR3, LIPG, FSD2, HRC, TRIM9, PRR15, TRIB3, RXFP1, HECW2, TACSTD2, INHBE, IL11, CACNA1S, SPINT1, KIF21B, BACH2, DMTN, PCSK1, ANKRD7, CCN2, NXPH2, CCL2, ENPP3, PAX1, RAB36, COL9A2, B3GALT2, PRRT4, CACHD1, LYPD1, MESP1, PRND, NRXN2, DGKI, DNAAF3, NSG1, GAP43, GRIP2, SLC22A23, HEYL, GAL, PCDH12, ACTN3, CD70, SH3GL2, DYRK3, MARS2, DNAH2, DLX3, MMP9, IGFBP5, DPYSL5, NTRK3, CDH3, AIRE, DACH1, ALOXE3, PTPRE, OSBP2, CYYR1, PTPN22, RANBP3L, EGR2, HMCN2, LEFTY2, GABRB2, DHRS7C, SLC30A2, PSG5, LSMEM2, CNTN5, HAS1, CPNE7, PDYN, CFAP77, HS3ST1, RAB3IP, SPRR2G, TTYH2, LOC110384692, CXCL14, NMRK2, RAB37, RASA4B, ATP2B2, PRSS2, ACER2, SEMA3G, DPYSL3, CILP2, NRAP, PIK3AP1, CDKN2A, SLC3A2, MYL2, SALL1, CDK18, AGBL2, PMAIP1, ABCG1, PHEX, CCL21, FOXF1, PTGDR, RBM20, KANK4, CYB5A, LYVE1, SMOX, SYTL1, DERL3, MYH15, PTPRN, MARCHF2, LCTL, COL8A1, HSPB6, GDF10, SEMA3F, ERN1, ELFN2, HECW1, CADPS, NRGN, KANK3, CXCR4, GJD2, ACTA1, HTR6, FCMR, SYT5, C14orf180, SPX, MARCHF10, SLC5A1, PLEKHG4, RAB38, GUCY1A1, DMPK, NRK, LRRC14B, ZNF575, MGAT4C, CACNA1G, GJA4, PTGES, SDC3, PDGFRL, TCAP, SPOCK2, DAAM1, CARMIL2, ABCC9, ASPN, IL20RA, SEPTIN4, ATOH8, ECEL1, SAMD11, PLXNC1, RNF157, MMP10, ESRP1, HCN4, PLA2G5, ELAVL2, PARD3B, GDNF, CRISPLD1, ADAMTS14, CEBPG, STARD8, DBP, PIGZ, RGPD5, ASB9, GLRB, KCNF1, CD83, RPL22L1, S100P, IMPA2, TP53TG5, ILDR2, IGSF9, COL9A1, TRIM72, SCN7A, CDON, EPHA2, SLA, SCN3B, ABRA
Column: 41598_2022_17498_MOESM2_ESM.xlsx-Heart_model_DE-genes-SYMBOL
Caption: and 342 negative log2FC genes (see the full lists of genes in Supplementary Table **S1**)  Supplementary Information 2

Paper: PMC9355975
